Paper: PMC7603219
Gene lists read by software from the paper's tables and supplementary files (Rummagene). Names were converted to human gene symbols, whatever the organism studied; row order is not kept.

Column: cancers-12-03024.nxml--t_9_11_vs_Non_t_9_11
Caption: epigenetic lesions that complimented some of the well-established cytogenetic abnormalities in AML (summarized in **Table 3**)  Complementary methylation deregulation of AML hot spot genomic regions by cytogenetic characteristicsCBFBMYH11RUNX1RUNX3FLT3LGGLIS1MLLT6CBFA2T3MLLT3MLLT4MLLT1MYH9
Genes (36): MTURN CCRL2 MXD4 MFSD6 RPTOR GBP5 COL13A1 SLC12A7 MEF2A BAG3 PTPRF CSF1 LHFPL2 EXTL1 UBAC2 PPFIBP1 RXFP1 TNS1 GP1BA FHOD1 VPS13D BANP PLXNC1 ZFHX3 TAB2 FXYD1 DPF3 PRCD BTBD2 MAD1L1 TM4SF1 TLR10 EFNB2 STK24 ARHGAP23 RUNX1

Column: cancers-12-03024.nxml--Unnamed_6
Genes (35): PHYHIP TRABD VAV2 FBF1 ZC3H3 KIF26A CNPY1 NXN LDLRAD2 PTPRF LSP1 KLHDC4 MRGPRE CAPN15 PDGFA PGPEP1L MCF2L CACNA1H FAM120B MUC6 TSPAN2 FERMT3 SLC9A1 OTOS TPO NPHP4 NEU4 LARP1B COL18A1 DZIP1 GJA4 ADRM1 LRRK1 RNF223 ELFN2

Column: cancers-12-03024.nxml--Unnamed_10
Genes (38): PDIA2 TIAL1 TNXB ANKRD6 DPEP2 ECHS1 MTOR RBPMS RASSF2 XPO6 MED16 HPX SCNN1A ITGB7 CCDC88C CALML6 PLAAT3 TBX4 ASB1 CPA4 BCL2L10 CYTH1 IRF8 TAC4 C1orf198 PLBD1 PCIF1 CMIP TTC24 LARS2 TNNC1 CXCL5 TMC6 TCF23 SSMEM1 ITIH5 CFAP251 RAB31

Column: cancers-12-03024.nxml--Unnamed_14
Genes (25): PARM1 ZBTB14 FAM163A STC2 PRIMA1 MAB21L3 PPP2R3A LHFPL5 FRMD3 MEDAG PCBP3 TRAPPC12 NXN EN1 TEKT1 FNDC7 ADGRL2 RBM24 MECOM MTARC2 MAT2B SPAG6 FOXC2 RBM28 HTRA3

Column: cancers-12-03024.nxml--Unnamed_18
Genes (8): PYGL HOXB6 EVL LIMK2 HOXB5 MTG1 HIP1 TBL1XR1
